Paper: PMC8559537
Gene lists read by software from the paper's tables and supplementary files (Rummagene). Names were converted to human gene symbols, whatever the organism studied; row order is not kept.

Column: v1.xml-Table_2-Unnamed_0
Genes (20): CSF1R, CSK, DDR1, FGR, HCK, IRAK4, MAP2K1, MAP4K1, MAP4K2, MAP4K3, MAP4K4, MAP4K5, MINK1, MST1, RET, RIPK2, SIK1, STK33, TNK2, TYRO3
